Paper: PMC9711963
Gene lists read by software from the paper's tables and supplementary files (Rummagene). Names were converted to human gene symbols, whatever the organism studied; row order is not kept.

Column: 7017317.f1.docx-2-Genes
Caption: The Supplementary Material for this article can be found in a word named supplementary data  Click here for additional data file
Genes (11): PRKAR2B, FLT3, FABP4, PLA2G7, VCAM1, CCNB1, APOBEC3B, SCNN1B, FBXO5, DUSP4, BCL2L1
